Paper: PMC9385090
Gene lists read by software from the paper's tables and supplementary files (Rummagene). Names were converted to human gene symbols, whatever the organism studied; row order is not kept.

Column: 41541_2022_Article_506.nxml--Gene
Caption: were differentially upregulated, with the general pattern of ΔclpB ≥ LVS > LVS-R (Table **2**)  Relative gene expression of novel factors that correlate with protection in PBLs of C57BL/6 mice recovered from co-cultures at 48 hGroup 1UBDSLC7A11SLAMF8CASP1SRXN1EXOC3L4CISHFPR2PLA2G7DRAM1RGS1MDM2GADD45GGroup 2EGLN3CLEC4NDNMT3LCLEC4DARG1SMOXCTSKHCAR2TLR13VIMFBLIM1IGF2BP2SCL11A1PIK3CBPPAP2BPHLDA3HILPDA
Genes (28): EXOC3L4, GADD45G, HILPDA, SLAMF8, HCAR2, DRAM1, IGF2BP2, DNMT3L, FPR2, UBD, ARG1, EGLN3, PLPP3, CISH, PHLDA3, PLA2G7, CLEC6A, CASP1, SMOX, SRXN1, MDM2, CLEC4D, VIM, CTSK, PIK3CB, FBLIM1, SLC7A11, RGS1
